Paper: PMC6487684
Source: Rummagene, which extracts columns of genes from supplementary tables. Genes are given as human symbols even where the study used another organism, and not in the table's order.

Column: JNC-148-136.nxml--Gene
Caption: of the expression levels of SNCA, brain‐derived neurotrophic factor (BDNF), glial‐derived neurotrophic factor (GDNF), HSPA**1**  Probe and primer sequences of PrimeTime™ qPCR assays usedXPNPEP1Primer 1Primer 2SNCABDNFGDNFHSPA1AGSNBCL2BAD
Genes (8): BAD BCL2 BDNF GDNF GSN HSPA1A SNCA XPNPEP1
